Gene lists read by software from the paper's tables and supplementary files (Rummagene). Names were converted to human gene symbols, whatever the organism studied; row order is not kept.

Genes (34): KRT19, NR1I2, AHR, AGPAT1, GAPDH, ELOVL1, CYP3A7, SLCO2B1, INPP5D, ACSL4, SLC2A4, SLCO1B3, FOXO3, HSPA1A, SOD1, ABCC3, MT-ND5, ACLY, UGT1A6, RXRA, TF, CYP2E1, UGT2B7, SLC10A1, ABCB11, FADS2, MT-CO1, CD36, UGT1A3, ALB, CYP1A2, CYP2B6, UGT1A1, PDK4
Column: 41419_2022_5042_MOESM1_ESM.docx-3-Gene
Caption: More detailed methods are available in the online **supporting information**  supporting information

Paper: PMC9343405
